Paper: PMC4767471
Gene lists read by software from the paper's tables and supplementary files (Rummagene). Names were converted to human gene symbols, whatever the organism studied; row order is not kept.

Column: oncotarget-06-42793-s002.xls-Suppl_Table_S2-Unnamed_3
Caption: harbored CDKN2A/B deletions; in one of these, the deletion was also seen at relapse (**Supplementary Table S1**)
Genes (320): PTGDR, SCGN, CCDC7, ITIH6, PLA2R1, HSPG2, TAF6L, HOXA6, CHRNG, SFTPB, ANKIB1, CHD5, LIG4, CNDP1, SLIT2, OR10H3, SCML1, SOX14, UCP3, UCK2, YTHDC2, LIPA, CERK, MUC16, ADAMTSL2, ROCK2, WWC3, ZNF112, CLTCL1, TRPM3, WIPF2, CNTROB, ALPK3, ALOX5AP, RYK, CKAP4, ADGRV1, APOF, TP53, SLC5A7, HECW2, ADAMTS10, B4GALNT2, CERS6, PRDM12, SEMA5A, TNIP2, UGGT2, DLGAP1, MMP25, TNKS, CACNG7, FEM1C, PCSK4, SPAG6, DBH, ZNF462, LEPR, GIMAP8, RC3H2, NMBR, BICRA, EFR3B, MAP3K11, MXRA8, U2AF2, USH2A, MARK4, KLHDC4, TTN, PPP2R2B, PDILT, GBF1, PROM1, STXBP5L, LMOD2, ADRA2A, OR1J4, RICTOR, DNAH3, DPP7, NEBL, DAB2IP, ATP10A, NBEA, DLST, PHKG1, RYR2, TATDN1, GPD2, PRSS33, SCN3A, DRC1, MAGEB2, ERN2, TRAPPC5, NR2F1, TMEM130, ADPRHL1, FAXC, RPRD2, FLT3, KCTD5, RRM1, IKZF1, WDR35, PDZD2, MYBPC1, GLI3, BTN3A3, CD163, TEKTL1, ATXN1L, ZNF395, RGL1, PIEZO2, KYAT1, NEB, DBP, INTS1, EBP, CLIC6, RBM17, IL17D, KLF1, FMN2, DISP3, RAB27B, SERPINB7, PLXNA2, GRIN3B, PITX2, KCNF1, ZNF582, PLCH2, DLEC1, TRPC3, MASP2, VSIG10L, LAS1L, NIPAL3, WDR91, CHD1, CCDC88A, PLAG1, STS, MEPCE, FLG2, DSG3, BNC2, IRX2, NUCB2, PRSS3, EXOC4, CCDC122, PRDM11, COL6A6, SLC35F4, CCDC88C, OR52B4, TTC21A, OR5D14, NTS, CHCHD1, APOL1, CHAF1A, NEFM, TRPM5, NKX2-8, EML5, PTK2B, DIPK1A, SORBS1, GPBAR1, EXD2, CSMD3, FBXL20, TRIM48, SKA1, OR2M4, KLK5, DYNC1LI2, POF1B, CWC22, CNGB3, NYAP2, SYNGR1, COG8, IGLL5, HCFC1, HPS5, WNT5B, MED12, DSCAML1, CEP135, TMC7, PPP3R2, SACK1H, TBPL2, PKHD1, TRERF1, ZNF318, WDFY3, RDH12, C20orf144, ANKRD40, KRTAP19-7, COQ9, FICD, PLEKHG3, SLC40A1, TGM3, SLC17A4, TSPEAR, CAMK2B, SLC25A23, DROSHA, RBP4, PLB1, MINK1, KRTAP10-3, MATK, NDC80, CASKIN2, KIRREL1, PATZ1, NTF3, HCN1, LACTB2, DNAH5, BMP3, STAG3, IBTK, OBSCN, HNRNPH1, PTGIS, NIPBL, APBA2, QSER1, TBC1D9, TSPAN3, DYM, NEK4, TBCK, NCS1, NAV3, F2RL3, RAPGEF5, LONP1, CTH, RNF186, LGI2, RAET1G, EBPL, FLNA, NSUN6, WT1, AFG2A, NPHS1, HMCN1, DCTPP1, NF1, MYOF, CILP2, ACIN1, SRPRA, MTNR1B, SFSWAP, SIPA1L1, CBS, HS6ST2, MTCL1, ADAMTS3, PCLO, DNAH6, CHST7, HSD17B13, TMEM140, OR8H3, RIPOR2, TICAM1, IKZF3, LVRN, GRM3, USP20, SLC4A8, PSMB10, AKR7L, CSMD2, MBD1, HDAC6, ZNF648, WWC2, ZNF777, TAGLN, THSD4, TRPC4, IL31RA, PAX9, TECPR1, PELI2, DNHD1, SYNE1, PKDREJ, NAT16, ADCYAP1R1, PAPPA, EPN1, KCNH3, EEF2, GP5, NCOA1, UBE2QL1, PFKFB1, FGB, KIAA1217, SRPK3, NAALADL1, MYH6, CSMD1
